Paper: PMC7352721
Source: Rummagene, which extracts columns of genes from supplementary tables. Genes are given as human symbols even where the study used another organism, and not in the table's order.

Column: cancers-12-01664.nxml--HDAC_Type
Caption: Eighteen HDACs have been identified in humans (**Table 1**)  Type, class, protein size and localization of histone deacetylases (HDACs)HDAC1HDAC2HDAC3HDAC4HDAC5HDAC6HDAC7HDAC8HDAC9HDAC10HDAC11
Genes (11): HDAC1, HDAC10, HDAC11, HDAC2, HDAC3, HDAC4, HDAC5, HDAC6, HDAC7, HDAC8, HDAC9
